Paper: PMC8532287
Gene lists read by software from the paper's tables and supplementary files (Rummagene). Names were converted to human gene symbols, whatever the organism studied; row order is not kept.

Column: 12916_2021_2122_MOESM1_ESM.docx-0-Nearest_gene_s_a
Caption: We derived a PRS from **1**  Additional file 1: Figure S1-2, & Table S1-6, & Members of the China Kadoorie Biobank collaborative group. Fig S1 - Distribution of the Polygenic Risk Score (PRS) in the CKB. Fig S2 - Distribution of the Polygenic Risk Score (PRS) and the Incidence of Heart Failure according to PRS in the UKB. Table S1 - Significant SNPs of heart failure from genome-wide association studies. Table S2 - Risk of Incident Heart Failure According to Individual SNPs in the CKB. Table S3 - Healthy Lifestyle Factor Definitions in CKB and UKB. Table S4 - Risk of Incident Heart Failure in the CKB According to Genetic Risk based on all 15 SNPs from the Previous GWAS. Table S5 - P values for interaction based on the multiplicative and additive effects model in the CKB and UKB. Table S6 - Risk of Incident Heart Failure According to Genetic (based on all 15 SNPs from the Previous GWAS) and Cardiovascular Health Metrics Risk in CKB. Members of the China Kadoorie Biobank collaborative group
Genes (10): LPA MAP3K7CL ATXN2 FTO RYBP BAG3 CDKN1A KLHL3 PITX2 CELSR2
